Paper: PMC8312597
Source: Rummagene, which extracts columns of genes from supplementary tables. Genes are given as human symbols even where the study used another organism, and not in the table's order.

Column: KONI_A_1954765_SM4580.docx-2-Protein
Caption: Supplemental Material  Click here for additional data file
Genes (43): MISO1, STX16, ATP8B4, NDUFAF5, GTF2I, ZNF287, YAE1, SNX5, STATH, CCL20, MGAT4A, BMP2, MAN2C1, CNDP1, APOBEC3B, SYDE1, SPANXN1, IL27RA, TEFM, RHBDD1, DNAJC22, ACSF2, LYRM4, SEC23B, DIDO1, RAD51D, UBE3A, NCAPG, DNASE1, ACVR1, SETMAR, ZNF593, GLYR1, STN1, PCDHGC5, MAP2K1, MPG, NFATC1, LHX4, RBM3, SMYD2, PLK1, APTX
